Paper: PMC10761013
Source: Rummagene, which extracts columns of genes from supplementary tables. Genes are given as human symbols even where the study used another organism, and not in the table's order.

Column: KGMI_A_2295429_SM1879.docx-2-Target
Caption: Ovx_microbiome_Cross_GutMicrobes_Submission_SuppTables1_4.docx  Click here for additional data file
Genes (72): ACACA ACTB ADIPOQ AHSG ANGPT2 ARG1 BCL2 CASP3 CAT CCL2 CCL3 CCL5 CCR2 CCR5 CD19 CD3E CD4 CD68 CD8A CDK5 CNR1 CPT1A DGAT2 EPAS1 FAAH FAS FASLG FCGR1A GSTA2 HIF1A HSD11B1 ICAM1 IFNG IGFBP1 IKBKB IL10 IL10RA IL1B IL6 IRS1 IRS2 ITGAM ITGAX LEP LIPE LPL MGLL MRC1 NFKBIA NOS2 NR3C1 PCK1 PLIN2 PPARA PPARG PPARGC1A PPIA RBP4 RPS13 SERPINE1 SFRP5 SLC2A1 SLC2A4 SPP1 SREBF1 TLR2 TLR4 TNF UCP2 UCP3 VCAM1 VEGFA

Column: KGMI_A_2295429_SM1879.docx-3-Target
Caption: Ovx_microbiome_Cross_GutMicrobes_Submission_SuppTables1_4.docx  Click here for additional data file
Genes (66): ACACA ACACB ACTB ANGPTL4 APAF1 BCL2 CASP3 CAT CCL2 CCL3 CCL5 CCR2 CCR5 CLDN1 CLDN2 CLDN3 CLDN4 CLDN5 CLDN8 CXCL2 DDIT3 FFAR2 FFAR3 FOXO1 HIF1A HSPA5 HSPA8 IFNG IKBKB IL10 IL10RA IL1B IL6 IRS1 IRS2 LEP LIPE LPL MUC2 NFKBIA NLRP3 NR0B2 NR1H4 OCLN PNPLA2 PPARA PPARG PPARGC1A PPIA PRKAA1 PRKAA2 PRKAB1 PRKAB2 PYCARD RBP4 RPS13 SIRT1 SLC10A2 SLC51A SREBF1 TJP1 TLR2 TLR4 TNF UCP2 UCP3
